Paper: PMC8246588
Gene lists read by software from the paper's tables and supplementary files (Rummagene). Names were converted to human gene symbols, whatever the organism studied; row order is not kept.

Column: v1.xml-Table_5-Unnamed_0
Genes (11): KMT2C, PTEN, CDK12, KRAS, CHD1, ATM, TP53, CCND1, SPOP, AR, ZFHX3
